Paper: PMC7911449
Source: Rummagene, which extracts columns of genes from supplementary tables. Genes are given as human symbols even where the study used another organism, and not in the table's order.

Column: antioxidants-10-00167.nxml--Gene
Caption: phosphoribosyltransferase (HPRT1). Primers were synthesized by Thermo Fisher Scientific; their sequences are given in **Table 1**  Primers (5′-3′) used for qRT-PCR analysisGPX1GSTA1HMOX1HPRT1SELENOPSELENOWSQSTM1TXNRD1
Genes (8): GPX1 GSTA1 HMOX1 HPRT1 SELENOP SELENOW SQSTM1 TXNRD1
